Paper: PMC3184078
Gene lists read by software from the paper's tables and supplementary files (Rummagene). Names were converted to human gene symbols, whatever the organism studied; row order is not kept.

Column: 1752-0509-5-144-S3.TXT--Gene_symbol
Caption: 11 genes in group 1. The 54 genes in group 2 contained TFBSs for **3**  Additional file 3TFs common and unique to gene groups 1 and 3. This file contains list of genes that were found to be common and unique to groups 1 and 3  Click here for file
Genes (24): CREB1, E2F1, E2F3, E2F4, EGR2, ELK1, EP300, MAZ, MZF1, PAX5, SP1, SP2, SP3, SP4, SREBF1, TFAP2A, TFAP2B, TFAP2C, TFCP2, TFDP1, VDR, ZBTB7A, ZIC2, ZNF589

Column: 1752-0509-5-144.nxml--Ranked_TFs_for_Experimental_group
Caption: with these genes we used data from 24 non-metastatic ovarian cancer tissue samples against **3**  The average fold-change in expression of TFs identified as potential biomarkers in the present study and CA 125 (a known OC biomarker) in ovarian serous adenocarcinoma tissues samples in comparison to normal tissue based on three OC pre-analyzed datasets available in OncomineTFAP2AVDRTFAP2GE2F3CA 125
Genes (17): CREB1, E2F1, E2F3, E2F4, ELK1, EP300, MZF1, PAX5, SP1, SP3, TFAP2A, TFAP2B, TFAP2C, TFDP1, VDR, ZIC2, ZNF589

Column: 1752-0509-5-144.nxml--Unnamed_5
Genes (17): E2F1, E2F3, E2F4, ELK1, EP300, PAX5, SP1, SP2, SP3, SP4, TFAP2A, TFAP2B, TFCP2, TFDP1, VDR, ZIC2, ZNF589

Column: 1752-0509-5-144-S5.TXT--Gene_symbol
Caption: identified 18 TFs having TFBSs in promoters of 11 genes in group 1. The **5**  Additional file 5TFs common and unique to gene groups 'experimentally controlled genes' and 4. This file contains list of genes that were found to be common and unique to groups 4 and 'experimentally controlled genes'  Click here for file
Genes (35): ATF1, ATF2, ATF3, ATF4, ATF5, ATF6, ATF7, CREB1, CREM, E2F1, E2F3, E2F4, EGR2, ELK1, EP300, GABPA, GABPB2, MAZ, MZF1, PAX3, PAX5, SP1, SP2, SP3, SP4, SREBF1, TFAP2A, TFAP2B, TFAP2C, TFCP2, TFDP1, VDR, ZBTB7A, ZIC2, ZNF589

Column: 1752-0509-5-144-S6.XLSX-Sheet1-Gene_symbol
Caption: the number of genes that have TFBSs for a particular TF (see additional file **6**)  Additional file 6TFs with ranks for a set of 323 genes. The list of all TFs with ranks based on number of genes they potentially control from full set of 323 genes  Click here for file
Genes (104): AHR, ARID5B, ARNT2, ASCL1, ATF1, ATF2, ATF3, ATF4, ATF5, ATF6, ATF7, CREB1, CREM, E2F1, E2F2, E2F3, E2F4, E2F5, E2F7, E4F1, EGR1, EGR2, EGR3, EGR4, ELF2, ELK1, EP300, ETV7, FOXN1, GABPA, GCM1, GLI1, GLI2, GLI3, HAND1, HAND2, HES1, HIC1, HIF1A, HNF4A, HNF4G, HSF2, KLF12, LMO2, MAX, MAZ, MEF2A, MXD1, MXI1, MYC, MYCN, MYF5, MYF6, MYOD1, MYOG, MZF1, NFKB1, NFKB2, NFYA, NFYB, NFYC, NHLH1, NR2F1, NR2F2, PATZ1, PAX3, PAX5, PPARA, PPARG, RBPJ, REL, RELA, REST, RREB1, RXRA, SMAD4, SP1, SP2, SP3, SP4, SREBF1, TAL1, TAL2, TCF12, TCF3, TCF4, TFAP2A, TFAP2B, TFAP2C, TFAP4, TFCP2, TFDP1, TFE3, TFEB, USF1, USF2, VDR, WT1, XBP1, ZBTB6, ZBTB7A, ZIC2, ZNF219, ZNF589

Column: 1752-0509-5-144-S4.TXT--Gene_symbol
Caption: identified 18 TFs having TFBSs in promoters of 11 genes in group 1. The 5**4**  Additional file 4TFs common and unique to gene groups 'experimentally controlled genes' and 3. This file contains list of genes that were found to be common and unique to groups 3 and 'experimentally controlled genes'  Click here for file
Genes (36): ATF1, ATF2, ATF3, ATF4, ATF5, ATF6, ATF7, CREB1, CREM, E2F1, E2F3, E2F4, EGR2, ELK1, EP300, GABPA, GABPB2, MAZ, MZF1, PAX5, PPARA, RXRA, SP1, SP2, SP3, SP4, SREBF1, TFAP2A, TFAP2B, TFAP2C, TFCP2, TFDP1, VDR, ZBTB7A, ZIC2, ZNF589
